Paper: PMC12719124
Source: Rummagene, which extracts columns of genes from supplementary tables. Genes are given as human symbols even where the study used another organism, and not in the table's order.

Column: acb-58-4-602.nxml-Table_1-Primer_name
Genes (13): GAPDH, SRSF1, SRSF10, SRSF11, SRSF12, SRSF2, SRSF3, SRSF4, SRSF5, SRSF6, SRSF7, SRSF8, SRSF9
